Paper: PMC13600877
Gene lists read by software from the paper's tables and supplementary files (Rummagene). Names were converted to human gene symbols, whatever the organism studied; row order is not kept.

Column: v1.xml-Table_1-Gene_symbol; v1.xml-Table_2-Gene
Genes (16): MFN1 IL6ST RYR3 DAG1 FLNB TMCC1 ANKRD36 USP37 NEMF ZNF117 EXOC1 HEATR5A PTBP2 TTN FUT9 FMR1

Column: v1.xml-Table_3-Gene
Genes (5): FMR1 RYR3 MFN1 FUT9 DAG1

Column: Table_1.xlsx-Sheet1-Unnamed_4; Table_1.xlsx-Sheet1-Unnamed_25
Genes (303): FNIP1 UNC13C BRMS1 RBIS DNMT1 RRP12 IL6ST SIRT6 DYNC2I1 SGPP2 MTERF2 ARHGAP22 ADAR EDEM1 HSPA12A GPT2 PRKCD SENP8 MDFIC FLNB ANKRD36 MYLK JMJD1C VSTM4 ZNF675 MYG1 THOC1 RUNDC1 PTBP2 SMC3 METTL22 PSMD1 PPFIBP1 CTSZ MAGI3 ALCAM CEP295 ATRX ADGRL2 KAT8 PCDHB3 SLC4A7 DNAJB4 KIAA0825 RNF175 SECISBP2L ZNF518B GREB1 ANKRD52 ZNF189 SRSF2 MYT1L ZNF609 PRR16 ZNF155 SLC4A3 PAIP2B MYH10 RSF1 STK38L RIMS1 RYR3 CENPN KMT2A PDCD4 SEMA4D ARHGAP19 LYPLAL1 RPAP1 CD2AP PDGFRA SLC41A3 PSMC2 RORA ATRAID EXOC1 SDHB SARAF DYNC2H1 RBBP4 WDR55 LINS1 SCAF1 ZNF483 SLITRK3 ERICH3 EML4 IMPACT BTF3 PIK3C2A CCT4 TIAM2 PTPN23 CCDC66 PYM1 RBM17 NEDD9 SYT11 MAP9 FMNL2 IGFBP5 TAF1B COQ3 SFSWAP COG1 CHPF GTF2B NEMF COL5A2 ZNF221 PPFIBP2 METTL25B FUT9 PDE1C DHTKD1 WNK1 ZNF280D MMS19 GDPGP1 RAB11FIP2 SNX14 MIPEP TMEM276 CAPN2 MACF1 ZNF77 TCF25 NUDT22 TOR1AIP1 MEN1 GLRB ZBED11 LYPD8 ASH1L ZNF256 SLC12A5 ARHGEF40 BOP1 SCAP GRIPAP1 ULK1 GLB1 ALG10B WDR7 SLC9A1 CARHSP1 IFIT1 PHYH BTBD8 HEXA YTHDC1 NAV2 SH3TC2 SORL1 TMEM198 GRB10 EIF4B RALGAPA1 ATP6V0D1 SYDE2 MMADHC MCC ZNF638 ZNHIT3 AAAS GRIA3 FAM13B SNX7 EIF4A1 ZBTB5 ZFYVE26 PPL PTPRG NET1 HGSNAT ABCA2 BBS4 MROH1 NEK6 PRDX5 HEATR5A CCDC110 TANC1 TRNT1 TSSC4 KDM3B RWDD3 SRC NAPEPLD ANKS1A QPRT SLIT1 TTC3 SLC8A3 LETM1 SLC39A11 AMER3 MAPK11 DHCR7 DOCK5 PIP4K2C CYC1 ACTN2 POLR2A STIM2 ARHGAP29 MEF2C PITPNM1 MEF2A TTF1 A2M GOLGA8A POMGNT1 MTCL1 RCOR2 ASTN2 NOX4 HTT KANK1 PTGES2 PDE2A KIF22 FAM184B TMEM132C MTMR7 ZNF117 HECW2 HIP1R COL4A2 SCN3A KCNT2 MYO5C MAN2B2 OBSL1 NAT10 SLC25A25 KLHDC1 PDLIM5 ZMYND11 TRPM2 GRIK1 FRMD4B GLRA3 GANC USP7 PIGK MFN1 LAMP1 LRP1 SCYL2 MYO5A FMR1 POLR2E SHF RTN1 PTGDS VPS9D1 BRWD1 SPPL2B SRPK2 DAG1 GRIA2 DRD1 TRMT61A DIP2B VPS36 PARP4 TMCC1 NADSYN1 ZNF681 SLC24A4 CRELD1 PAN2 PRRT2 CST3 ANXA7 PA2G4 ADPGK CCDC12 SLC7A1 CHL1 GCC2 TTN USP47 ZNF84 RNPEP RIN1 UPRT NHSL2 E4F1 KLF7 RYR2 USP37 FAM78A TCIM MAF1 ZFP91 ASAH1 DHX9 HMGB1 SFXN4 TPCN2 KIAA1614

Column: Table_2.xlsx-Sheet1-Supplementary_Table_2_Identification_of_differentially_expressed_genes_DEGs_in_OUD_cohort; Table_2.xlsx-Sheet1-Unnamed_1
Genes (110): LILRA5 RP1L1 TLR2 RNF122 PRDM7 SELP SLC11A1 MPZL2 MT1A LIF S100A9 GPR84 NGFR SFN SECTM1 ADAMTS9 CCL8 DLX4 CXCR1 RAB20 APOLD1 SLC2A5 MAFF ANGPTL4 C11orf96 CR2 CP THBD CDH17 CRISPLD2 GRHL3 TNFRSF6B IL6 ACOXL FUT5 KRT80 ADGRE1 CD300E TM4SF1 CD93 GPR4 CALCA ITGB3 CTAGE6 FPR1 OSM MYO1G ADGRG7 DEPP1 ADGRG3 RAC2 ANKRD22 EDN1 SERPINA3 YBX3 FCAR FOXD4L1 BCL2A1 IL33R FPR2 IFNA5 LRG1 GPRC5A HBG2 S100A8 STC2 CCL2 CISH PRSS55 IFI30 HILPDA SIGLEC9 APOL4 CHI3L1 KCNJ15 C9orf152 LGR6 MT1X ZFP36 ADM CSF3 SIGLEC14 S100A3 OSMR PRSS21 MEPE KCNE4 KIAA0040 CLEC4D GADD45B CLEC4F OR4F17 HAMP MT1M EMP1 FCRLA TNFRSF10D CDKN1A IL4R ADGRE2 GPR15 FCGR1A SERPINA1 SOCS3 USP17L8 REM1 NPAS4 IL1R2 CRIPTO IL1B
